Paper: PMC11912423
Gene lists read by software from the paper's tables and supplementary files (Rummagene). Names were converted to human gene symbols, whatever the organism studied; row order is not kept.

Column: pnas.202416433.nxml-Table_2-Gene
Genes (24): ACE IL6R SLC2A4 TNFRSF1A IL23A VEGFB NOS1 SLC16A7 SLC2A1 ACTB TNF APOE EDN1 GAPDH IL1B EEF1A1 FLT1 RPL13A NEFL VEGFA SLC2A3 SLC16A1 PGK1 P2RX7

Column: pnas.202416433.nxml-Table_2-Protein_product
Genes (21): ACTB EEF1A1 APOE VEGFA SLC2A3 VEGFB SLC16A7 P2RX7 IL6R FLT1 RPL13A TNF TNFRSF1A ACE PGK1 SLC2A4 NOS1 NEFL SLC2A1 IL23A GAPDH
